Paper: PMC9908882 (part 1 of 2)
Source: Rummagene, which extracts columns of genes from supplementary tables. Genes are given as human symbols even where the study used another organism, and not in the table's order.

Column: 41467_2023_36122_MOESM5_ESM.xlsx-EXOS-Gene_names
Caption: how the different regulatory layers are affected during EMT. Expression heatmaps in Supplementary Fig. **2**  Supplementary Data file 2
Genes (446): AARS1, AASDHPPT, ACLY, ACOT7, ACSL4, ACTC1, ACTN1, ACTN4, ACTR1B, ACTR2, ACTR3, ADSL, AGRN, AK1, AK2, AK3, ALDH1A3, ALDH1B1, ALDH7A1, ALPG, ANGPTL4, ANP32A, ANPEP, ANXA7, ANXA8L1, AP1G1, AP2A2, AP2B1, APOA1, APOB, ARHGAP1, ARHGAP17, ARHGEF1, ARPC1A, ARPC1B, ARPC2, ARPC5, ASPH, ATG16L1, ATP1A1, ATP2B4, ATP6AP2, AZGP1, BAG3, C1QBP, C1R, C1S, C3, C4B, C5, CALM2, CAMK2D, CAMK2G, CANX, CAP1, CAPG, CARS1, CAST, CAVIN2, CBR1, CBX3, CCDC22, CCDC80, CCT3, CCT4, CCT5, CCT6A, CD109, CDH1, CDH3, CELSR2, CFL1, CHMP4B, CHST12, CHST15, CHST3, CKMT1A, CLCA2, CLIC1, CLIC4, CLSTN1, CLTC, CLU, CNN2, COL12A1, COL4A2, COMMD5, COPS2, COPS3, CORO1B, CORO1C, COX7A2, CP, CPE, CRYAB, CS, CSNK2A1, CSNK2B, CSTF3, CTSB, CTSC, CTSD, CTSF, CUL3, DARS1, DBN1, DCD, DDB1, DERA, DHX36, DIAPH1, DNAJB11, DNM2, DNPEP, DPP9, DPYSL2, DPYSL3, DST, ECH1, ECI1, ECM1, ECPAS, EEA1, EEF1B2, EFEMP1, EIF2AK2, EIF3D, EIF3K, EIF4A3, EPPK1, EPRS1, EVC2, EZR, FARSB, FASN, FAT2, FBLN1, FBLN5, FBN2, FCSK, FH, FLII, FLNA, FLNB, FN1, FSCN1, FTH1, FUCA2, G3BP2, GALNT2, GANAB, GAR1, GBE1, GCLC, GDI2, GFAP, GLUL, GNPTG, GPC1, GSPT1, GSTK1, H2BC15, H2BC26, H3-3B, H3C1, H3C15, H4C1, HDLBP, HEXB, HNRNPA1, HNRNPA3, HNRNPF, HNRNPH1, HOOK3, HSD17B10, HSP90AA1, HSP90AB1, HSPA4, HSPA5, HSPB1, HSPG2, HTRA1, HTRA2, HYPK, IAH1, IARS1, IDH1, IDH3A, IGFBP6, IL18, INPP4B, IPO7, ITGA6, ITGAV, ITGB1, ITGB4, ITIH4, KARS1, KRT18, KRT2, LACTB, LAMA3, LAMB1, LAMB3, LAMC1, LAMC2, LAP3, LARS1, LDHA, LGALS1, LGALS3, LGALS3BP, LMNA, LMNB2, LOX, LRBA, LRP1, LRPPRC, LRRC1, LSM2, LSM8, LTF, MACF1, MAN2B1, MAPKAPK2, MAPRE1, MCTS1, MDH2, ME2, MFGE8, MGAT1, MMP19, MMP2, MMP9, MMUT, MOV10, MPRIP, MSLN, MSN, MTMR6, MUC1, MVP, MYH10, MYH14, MYH9, MYL6, MYO5A, NAE1, NARS1, NCKAP1, NHLRC2, NIBAN2, NMT1, NPLOC4, NT5E, NUCB1, OAT, OGDH, OLA1, OLFM4, P4HA2, P4HB, PACSIN3, PADI2, PAFAH1B1, PAFAH1B2, PAICS, PALLD, PAM, PAPSS1, PCCB, PCDHA12, PCDHB10, PDCD6, PDGFD, PDIA3, PDIA4, PDIA6, PDLIM5, PDLIM7, PFDN5, PFKM, PGK1, PGP, PKP3, PLEC, PLIN3, PLOD1, PLOD2, PLOD3, PNP, POLR2A, POLR2E, PPA1, PPA2, PPIA, PPIB, PPL, PPME1, PPP2R2A, PPP3R1, PRDX1, PRDX5, PRKAR1A, PRKAR2A, PRMT1, PRPF19, PRSS8, PSMA7, PSMB8, PSMC1, PSMC6, PSMD1, PSMD11, PSMD6, PTPN1, PTPN23, PXDN, QSOX1, RAB11B, RAB4A, RAB5C, RAP1B, RARS1, RBM39, RNPEP, ROCK1, ROCK2, RPL10, RPL12, RPL3, RPL30, RPL5, RPL8, RPLP2, RPS13, RPS18, RPS19, RPS2, RPS21, RPS26, RPS9, RPSA, RRBP1, RTCB, RUBCNL, RUVBL1, S100A11, S100A14, S100A7, S100A8, S100A9, SAA1, SCPEP1, SDCBP2, SEC24C, SEC31A, SEMA7A, SEPTIN11, SERPINA3, SERPINB1, SERPINB2, SERPINB5, SERPINE1, SERPINE2, SERPINH1, SF3A3, SFTPD, SHMT1, SHMT2, SKP1, SLIRP, SND1, SNRNP200, SNRPD2, SNRPD3, SNRPE, SNX3, SNX6, SOD2, SORD, SPAG9, SPR, SPTAN1, SPTBN2, SRP14, SRP72, SSB, STAMBP, STIP1, STK38L, STOM, STRAP, STRN, STRN3, STX7, STXBP2, SVIL, TAB1, TAGLN, TAGLN2, TCP1, TGFB2, TGFBI, TGM2, THBS1, THOP1, TINAGL1, TIPRL, TLL1, TLN1, TNC, TNPO2, TPM1, TPM3, TPR, TRIM16, TTLL12, TUBB, TUBB1, TUBB2B, TUBB3, TUBB6, TWF2, TYMP, UBA1, UBA2, UBA3, UBR4, UNC45A, USP7, VARS1, VCAN, VCL, VCP, VIM, VPS26A, VPS26B, WASHC3, WDR1, WTAP, XPNPEP1, XRCC5, XRCC6, YWHAG, YWHAH

Column: 41467_2023_36122_MOESM5_ESM.xlsx-SEC-Gene_names
Caption: how the different regulatory layers are affected during EMT. Expression heatmaps in Supplementary Fig. **2**  Supplementary Data file 2
Genes (838): AAMDC, ABCF1, ABHD14B, ABI1, ACO2, ACOT1, ACOT13, ACP1, ACTB, ACTG1, ACTN1, ACTN4, ACTR2, ACYP1, ADAM19, ADAR, ADH5, ADIRF, ADK, ADPRS, ADSS2, AFDN, AFG3L2, AGFG1, AGRN, AHNAK2, AIFM1, AIMP1, AK2, AK4, AKAP13, AKR1A1, AKR1B1, AKR1C1, AKR1C3, ALCAM, ALDH1A3, ALDH7A1, ALDOC, ALYREF, ANG, ANGPTL4, ANP32A, ANP32B, ANXA1, AP2A1, AP2B1, AP3B1, APEX1, APOA1, APP, ARCN1, ARF5, ARHGAP17, ARHGAP33, ARHGDIB, ARPC1B, ARPC5, ARPP19, ASS1, ATOX1, ATP2B4, ATP5F1D, ATP6V1A, ATP6V1B2, ATXN2, ATXN2L, ATXN3, AZGP1, B2M, B4GALT1, B4GALT5, BANF1, BASP1, BCAP31, BCAR1, BCLAF1, BLVRA, BLVRB, BMP1, BPNT1, BRCA2, BROX, BTD, C11orf58, C1QBP, C1R, C1S, C3, C4A, C7, CA2, CAB39, CACYBP, CALD1, CALML5, CALR, CALU, CANT1, CAP1, CAPG, CAPN1, CAPNS1, CAPZA1, CAPZA2, CAPZB, CAV1, CBFB, CBR1, CCDC80, CCN2, CD14, CD2AP, CD44, CD59, CDH1, CDH2, CDH3, CDV3, CELSR2, CFB, CFDP1, CFL1, CFL2, CHI3L1, CHMP4A, CHMP4B, CHMP5, CHORDC1, CIAPIN1, CKMT1A, CLIC1, CLIC4, CLINT1, CLSTN1, CLTB, CMBL, CNBP, CNN2, CNOT12, CNOT3, COA4, COA6, COPE, CORO1C, COTL1, COX17, COX6B1, CP, CPA2, CPOX, CPPED1, CREG1, CRIP2, CRK, CROCC, CS, CSRP1, CST3, CST6, CSTA, CTSB, CTSD, CTSH, CTSL, CTSV, CTSZ, CTTN, CXCL1, CXCL16, CXCL8, CYCS, CZIB, DAG1, DBN1, DBNL, DCTD, DCTN1, DCTN2, DCUN1D1, DDAH2, DDT, DDX1, DDX39B, DDX46, DENR, DES, DHX9, DIAPH1, DLST, DNAJB6, DNAJC9, DNASE2, DPP3, DSC2, DSC3, DSG3, DSP, DTD1, DUSP23, DUSP3, DUT, DYNC1I2, DYNLL1, ECHDC3, ECHS1, ECI1, EDF1, EEF1B2, EEF1D, EEF1G, EEF2, EFHD2, EFNA1, EFNA5, EFNB1, EFNB2, EIF1AX, EIF2S2, EIF3A, EIF3G, EIF4A1, EIF4E, EIF4G1, EIF4H, EIF5A, EIF5B, EIF6, ELAVL1, ELOA, ELOB, ELOC, EML2, ENAH, ENO1, ENOPH1, ENSA, EPN1, EPPK1, EPS8, EPS8L1, EPS8L2, ERH, ERP29, ERP44, ESD, ESYT1, ETF1, ETFB, ETHE1, FABP5, FAHD1, FAM3C, FAS, FDX1, FH, FHIT, FKBP1A, FKBP2, FKBP3, FLNA, FLNB, FN1, FNBP1L, FSCN1, FSTL1, FSTL3, FUBP1, FXN, FXR1, G3BP1, GABARAP, GALNT2, GATD3, GBE1, GBP1, GC, GCHFR, GCSH, GDF15, GFUS, GGACT, GGH, GLO1, GLOD4, GLRX, GLRX3, GLRX5, GLUD1, GM2A, GMFB, GNS, GOT1, GOT2, GPI, GPX1, GRB2, GRHPR, GRN, GRPEL1, GSN, GSR, GSTK1, GSTO1, GSTP1, GTF2F1, GUK1, H2AC14, H4C1, HADH, HARS1, HDGF, HDHD3, HEXA, HIBCH, HINT1, HINT2, HMGA1, HMGB1, HMGB2, HMGB3, HMGN1, HMOX2, HNRNPA0, HNRNPA1, HNRNPA2B1, HNRNPC, HNRNPD, HNRNPH1, HNRNPK, HNRNPL, HNRNPM, HOMER3, HP, HPR, HPRT1, HPX, HS1BP3, HSP90AB1, HSPA1B, HSPA5, HSPA9, HSPB1, HSPE1, HSPG2, HTRA1, IDH1, IGF2, IGFBP6, IGFBP7, IGFL1, IGLL1, IGSF8, IL1RAP, ILF3, INS, IRF3, IRF6, ISG15, IST1, ITIH2, ITIH4, ITM2B, ITPA, IVL, JPT1, JUP, KHDRBS1, KLC1, KLK5, KLK6, KLK7, KLK8, KPNB1, KTN1, KYNU, LAD1, LAMA3, LAMC2, LAMP1, LAMTOR3, LAMTOR5, LAP3, LASP1, LCN2, LCP1, LDHA, LDLR, LETM1, LFNG, LGALS1, LGALS3, LGALSL, LIMA1, LMAN2, LMNA, LMNB1, LMNB2, LMO7, LPP, LRPAP1, LRRC1, LRRC47, LRRFIP1, LRRFIP2, LSM1, LSR, LTA4H, LTBP1, LUZP1, LXN, LYPD3, MACROH2A1, MANF, MAP1S, MAP2, MAP4, MAPK1, MAPRE1, MAPRE2, MAT2A, MAT2B, MAVS, MCEE, MCRIP1, MCTS1, MDH1, MDH2, MESD, METAP2, METRNL, MGAT1, MICAL3, MIF, MINPP1, MIX23, MMP10, MMP14, MMP2, MMP3, MMP7, MMP9, MORC2, MPRIP, MRPL12, MSLN, MT1X, MTDH, MUC1, MYD88, MYDGF, MYH9, MYL1, MYL12A, MYL6, MYLK, MYO1E, MYOF, NAA50, NACA, NANS, NAXE, NBL1, NCCRP1, NCK1, NDUFA2, NECAP2, NEDD8, NENF, NFE2L2, NIT2, NLN, NNMT, NONO, NPC2, NPEPPS, NPM1, NSFL1C, NT5C, NUCB1, NUCKS1, NUCLEOLIN, NUDCD2, NUDT19, NUDT2, NUDT21, NUDT3, NUDT5, OCLN, OLA1, OPTN, OTUB1, OXR1, P4HB, PA2G4, PABPC1, PABPN1, PAFAH1B1, PAFAH1B2, PAFAH1B3, PALLD, PALM2AKAP2, PARK7, PARP1, PAWR, PCBD2, PCBP1, PCDH1, PCMT1, PCNP, PDCD5, PDCD6IP, PDIA3, PDIA4, PDIA6, PDLIM4, PDLIM5, PDLIM7, PDXDC1, PDXK, PEA15, PEPD, PFDN2, PFN2, PGAM1, PGD, PGK1, PGLS, PGM1, PGM2, PHPT1, PI3, PI4KB, PIN4, PIR, PITHD1, PKM, PKN2, PLAUR, PLEC, PLEKHA6, PLG, PLIN3, PLPBP, PLRG1, PLS3, PML, PMPCB, PPA1, PPA2, PPIA, PPIB, PPIC, PPIF, PPIH, PPIL3, PPP1R12A, PPP1R14B, PPP1R14C, PPP1R18, PPP1R2, PPP2CB, PRAMEF18, PRDX1, PRDX2, PRDX3, PRDX6, PRKCSH, PRNP, PROCR, PRSS8, PSAP, PSAT1, PSMA5, PSMA7, PSMB6, PSMC1, PSME1, PSME2, PTBP1, PTER, PTGES3, PTK2, PTMS, PTPN12, PTPRK, PUDP, PUF60, PVR, PXDN, PYGL, QDPR, QSOX1, RAB11B, RAB5A, RAB6A, RAB7A, RAB8B, RABIF, RAC1, RACK1, RAD23A, RAD23B, RAN, RANBP1, RAPGEF5, RARRES1, RARS1, RBBP4, RBBP9, RBMX, RBMXL1, RBP4, RCC2, RCN1, RDX, REG1A, REG1B, RELT, RGS10, RIDA, RNASE4, RNASE7, RNASET2, RNH1, RNPEP, RPE, RPL12, RPL5, RPL9, RPS10, RPS12, RPS18, RPS25, RPS7, RPSA, RSU1, RTN4, RUFY1, S100A10, S100A11, S100A13, S100A14, S100A16, S100A2, S100A4, S100A6, S100A7, S100A8, S100A9, S100P, SAFB, SAMD9, SARNP, SART1, SBDS, SBSN, SCAF4, SCEL, SCGB1A1, SCP2, SCRN2, SDC1, SDF4, SDHA, SEC14L2, SEC22B, SECTM1, SELENBP1, SELENOM, SELENOW, SEMA7A, SEPTIN9, SERPINA1, SERPINA3, SERPINA5, SERPINB10, SERPINB13, SERPINB2, SERPINB3, SERPINB4, SERPINB8, SERPINE1, SF1, SF3A1, SFN, SFPQ, SH3BGRL, SH3BGRL3, SH3KBP1, SH3PXD2B, SHTN1, SIAE, SKP1, SLC4A2, SLIT1, SLPI, SLTM, SMAP1, SNRPA1, SNRPB2, SNU13, SNX12, SNX3, SOD2, SORBS2, SOWAHC, SPARC, SPECC1, SPINT1, SPRR1A, SPRR1B, SPRYD4, SPTAN1, SPTBN1, SPTLC2, SRGAP2, SRM, SRP14, SRP9, SRRM2, SSB, SSBP1, ST14, STAU1, STC2, STIM1, STIP1, STK10, STMN1, STX12, STX3, STX6, SULF2, SUMO1, SUMO2, SVIL, SYNCRIP, SYTL2, SZRD1, TACSTD2, TAGLN, TAGLN2, TALDO1, TARS1, TATDN1, TAX1BP3, TBCB, TBL1XR1, TCEAL3, TES, TFPI, TGFBI, THRAP3, THYN1, TIAL1, TIGAR, TIMM10, TIMM8A, TIMP1, TIMP2, TIPRL, TJP1, TJP2, TKFC, TLN1, TMA7, TMOD3, TMPO, TMSB4X, TNFRSF12A, TOM1, TOR1AIP1, TP53I3, TPD52L2, TPI1, TPM2, TPM4, TPT1, TRAP1, TRIM28, TRIOBP, TRPV3, TTC1, TTR, TUBA1C, TUFM, TWF1, TWF2, TXN, TXN2, TXNDC12, TXNDC5, TXNL1, TXNRD1, UBA1, UBAP2L, UBB, UBE2B, UBE2D3, UBE2K, UBE2L3, UBE2V1, UBE2V2, UBL5, UBXN1, UCHL3, UFC1, UFM1, ULBP2, UQCRH, USP14, VAMP7, VAMP8, VAPA, VAPB, VASP, VCL, VPS26A, VPS29, VSTM2L, VTA1, WARS1, WASF2, WIPF2, XRCC5, YAP1, YBX1, YTHDF2, YWHAB, YWHAE, YWHAG, YWHAH, YWHAQ, YWHAZ, ZNF185, ZNF207, ZYX

Column: 41467_2023_36122_MOESM5_ESM.xlsx-GLYCO-Gene_names
Caption: how the different regulatory layers are affected during EMT. Expression heatmaps in Supplementary Fig. **2**  Supplementary Data file 2
Genes (465): ACAA2, ACADM, ACADSB, ACADVL, ACAT1, ACIN1, ACO2, ACSL1, ACSL3, ACTG1, ACTN1, ACTN3, ACTN4, ADAM17, ADAM9, AK2, ALCAM, ALDH7A1, ALPG, ANKLE2, ANO6, ANO8, ANXA1, ANXA2, APMAP, APP, ARPC1B, ARSD, ASPH, ATL3, ATP13A1, ATP1B1, ATP1B3, ATP5F1B, ATP5PO, BAG3, BSG, BTD, C1QBP, CALD1, CALU, CAV1, CD109, CD14, CD151, CD276, CD44, CD47, CD55, CD59, CD63, CD82, CD99, CDCP1, CDH13, CDS2, CELSR1, CELSR2, CERS2, CKMT1A, CLCA2, CLPTM1, CLPTM1L, CLTC, COL7A1, COLGALT1, CORO1C, COX6B1, CPD, CPVL, CREG1, CRELD2, CTNNB1, CTNND1, CTSA, CTSB, CTSC, CTSD, CYBRD1, CYC1, DDX21, DECR1, DHRS7, DHX30, DHX9, DLD, DNAJA1, DPP7, DSC2, DSG2, DSG3, DSP, DSTN, ECE1, ECHS1, EGFR, EIF4B, ELAVL1, EMC1, EMC10, ENAH, ENO1, EPHB2, ERBB2, ERBIN, ERLIN2, ERO1A, ERO1B, ETFDH, F11R, F3, FAHD1, FAM120A, FAM171A2, FAP, FAS, FAT2, FH, FKBP9, FLNA, FLNB, FN1, FOLR1, FTSJ3, FUS, G3BP1, GALNT2, GALNT3, GAPDH, GBA1, GGH, GLA, GLB1, GLS, GLUD1, GNG12, GOT2, GPC1, GRN, GSTP1, GUSB, H1-0, H1-1, H1-2, H1-4, H1-5, H2BC14, H2BC26, H4C1, HADHB, HDGF, HK1, HMGN1, HMGN2, HMGN3, HNRNPA1, HNRNPA2B1, HNRNPC, HNRNPD, HNRNPF, HNRNPH1, HNRNPH2, HNRNPH3, HNRNPK, HNRNPM, HNRNPU, HP1BP3, HSP90B1, HSPA1B, HSPA6, HSPA8, HSPA9, HSPD1, HSPG2, HYOU1, IARS2, ICAM1, IDH3G, IGF1R, IGF2R, IKBIP, ITGA2, ITGA3, ITGA5, ITGA6, ITGAV, ITGB1, ITGB4, ITGB6, JUP, KRT18, KRT6B, LAD1, LAMA2, LAMA3, LAMB1, LAMB2, LAMB3, LAMC2, LAMP1, LAMP2, LAMTOR1, LARP1, LDLR, LEMD2, LETM1, LGALS1, LGALS3, LGALS3BP, LMAN1, LMBRD1, LMNA, LMNB2, LMO7, LRP1, LRPPRC, LRRC59, LRRC8A, LTBR, LUC7L3, LYPD3, MACROH2A1, MAN2A1, MAN2B2, MAOA, MARCKS, MARCKSL1, MATR3, MBP, MCAM, MELTF, MET, MFGE8, MGST3, MIA3, MINK1, MPZL1, MRPL1, MRPS34, MRPS35, MRPS5, MTDH, MUC1, MUC16, MYH10, MYH14, MYO1C, MYOF, NCLN, NCSTN, NDUFA6, NDUFB11, NDUFS1, NDUFS4, NLN, NOMO1, NOMO3, NPC1, NPM1, NPTN, NT5E, NUCLEOLIN, NUP160, NUP210, OCIAD2, OGDH, OGFOD3, OGFR, ORMDL2, OS9, P4HA1, P4HA2, P4HB, PARK7, PBXIP1, PCDH1, PCM1, PCYOX1, PDCD11, PDIA6, PDLIM7, PHB2, PHF6, PIEZO1, PIGN, PIGS, PIGT, PKM, PKP2, PKP3, PLAUR, PLEKHA6, PLOD1, PLOD2, PLOD3, PLXDC2, PLXNB1, PML, POMT2, PON2, PPA2, PPIA, PPIB, PPIF, PPL, PPP1CA, PRDX3, PRNP, PRRC2A, PSAP, PSEN1, PTBP1, PTGES, PTK7, PTPN1, PTPRF, PTPRK, PXDN, RAB10, RAB11A, RAB2A, RAB35, RAB5B, RAB5C, RACK1, RALY, RBBP7, RBM39, RBMX, RBMXL1, RCN1, RDH13, RHOT2, RPL12, RPL13, RPL15, RPL3, RPL35A, RPL6, RPL8, RPLP2, RPN1, RPS17, RPS5, RPS7, RRAGC, RTN4, S100A14, S100A16, SCARB2, SDC1, SDHB, SEC62, SEL1L, SERPINA3, SERPINB2, SERPINH1, SFN, SFPQ, SFXN1, SGPL1, SGPP1, SIRPA, SLC12A4, SLC12A6, SLC15A4, SLC16A3, SLC22A5, SLC25A3, SLC39A10, SLC39A7, SLC3A2, SLC44A2, SLC7A1, SLC9D1, SLIRP, SLTM, SND1, SNRNP70, SNRPB2, SNRPD2, SOAT1, SOD2, SORT1, SPCS2, SPTAN1, SPTBN1, SPTBN2, SQOR, SQSTM1, SRRM1, SRRM2, SRRT, SRSF3, SRSF4, SRSF6, SRSF9, SSR1, STBD1, STIM1, STT3A, STT3B, SUMF1, SUN1, SUN2, SYNE2, SYNJ2BP, SYPL1, TACSTD2, TAF15, TBL2, TEX10, TFRC, TGFBI, THBD, TIMM50, TJP1, TLN1, TLR3, TM9SF2, TM9SF3, TMED2, TMED4, TMED9, TMEM131, TMEM179B, TMEM245, TMEM43, TMEM87A, TMEM9, TMPO, TMTC3, TMX3, TNC, TOLLIP, TOMM70, TOR1AIP1, TOR1AIP2, TPBG, TPP1, TPR, TRA2B, TRAM1, TRIM29, TUBA1C, TUBA4A, TUBB3, TUBB6, TUFM, TXNDC12, UBAP2L, UQCRC1, UQCRC2, UQCRQ, VAPA, VCP, VDAC1, VDAC2, VDAC3, VIM, VMP1, YBX1, YLPM1, ZC3H13, ZC3H14

Column: 41467_2023_36122_MOESM5_ESM.xlsx-MEM-Gene_names
Caption: how the different regulatory layers are affected during EMT. Expression heatmaps in Supplementary Fig. **2**  Supplementary Data file 2
Genes (1227): AARS1, ABCC1, ABCC3, ABCE1, ABCF1, ABCF2, ABLIM3, ACADM, ACADVL, ACAT1, ACIN1, ACLY, ACO2, ACOT1, ACOT11, ACOT13, ACOT9, ACOX1, ACSF2, ACSL1, ACSL3, ACTA1, ACTG1, ACTN1, ACTR3, ADAM9, ADAR, ADGRG1, ADGRG2, ADIRF, ADSS2, AFG3L2, AGFG1, AGL, AGRN, AHCYL1, AHNAK2, AIDA, AIFM1, AIMP2, AK1, AK2, AK3, AKR1C2, AKR1C3, ALCAM, ALDH18A1, ALDH1A3, ALDH7A1, ALDH9A1, ALDOA, ALG13, ALG9, ALPP, ANKHD1, ANKLE2, ANO6, ANP32A, ANPEP, ANXA1, ANXA11, ANXA2, ANXA3, ANXA4, ANXA5, ANXA6, ANXA8, ANXA8L1, ANXA9, AP2A1, AP2B1, AP2M1, APAF1, APBB2, APEX1, APRT, ARF1, ARF6, ARHGAP1, ARHGDIA, ARHGDIB, ARHGEF1, ARHGEF5, ARHGEF7, ARL15, ARL6IP5, ARPC1A, ARPC3, ARPC5, ARPC5L, ARVCF, ASAH1, ASB7, ASPH, ASS1, ATG3, ATIC, ATP11C, ATP13A1, ATP1A1, ATP1B1, ATP1B3, ATP2A2, ATP2B4, ATP2C1, ATP5F1A, ATP5F1B, ATP5F1C, ATP5F1D, ATP5ME, ATP5MG, ATP5PB, ATP5PD, ATP5PO, ATP6AP1, ATP6V0A1, ATP6V1A, ATP6V1B1, ATP6V1D, ATP6V1E1, ATP6V1H, ATP8B3, ATXN2L, B2M, BAG1, BCAP31, BCAT2, BCKDHB, BCL2L12, BDH1, BET1, BICD2, BLVRA, BLVRB, BMPR2, BPNT2, BSG, BTN3A1, BZW2, C12orf75, C1QBP, C2CD2, C3, CA12, CALCOCO2, CALD1, CALML5, CALR, CALU, CAMK2D, CAMK2G, CANX, CAPN1, CAPN2, CAPRIN1, CAPZB, CASK, CASP1, CAV1, CAV2, CAVIN1, CAVIN2, CAVIN3, CBR1, CCDC47, CCDC51, CCDC6, CCNY, CCNYL1, CCT2, CCT3, CCT4, CCT5, CCT6A, CCT7, CD109, CD276, CD2BP2, CD44, CD55, CD59, CD9, CDC42, CDC42BPB, CDC5L, CDH1, CDH2, CDH3, CDK5RAP3, CDR2L, CELSR1, CELSR2, CEMIP2, CEP43, CERS2, CFL1, CFL2, CHP1, CHST3, CIB1, CKAP4, CKMT1A, CLCA2, CLIC1, CLIC4, CLMP, CLTC, CMAS, CNDP2, CNN2, CNOT1, CNPY2, CNPY3, COBLL1, COL17A1, COL4A1, COL4A2, COLGALT1, COMT, COPE, COPS4, COQ8A, COQ9, CORO1B, CORO1C, COTL1, COX14, COX4I1, COX5A, COX5B, COX6A1, COX6B1, COX7A2, COXFA4, CPNE1, CPNE3, CPPED1, CPT2, CRABP2, CREG1, CRELD1, CROCC, CSNK1A1, CSNK2A1, CSNK2A2, CSNK2B, CTNNA1, CTNNB1, CTNNBL1, CTNND1, CTSB, CTSC, CTSD, CTSZ, CUL4A, CUL5, CUTA, CUX1, CXADR, CYB5B, CYB5R1, CYB5R3, CYC1, CYCS, DAAM1, DARS1, DAZAP1, DBI, DBN1, DBT, DCBLD1, DDOST, DDRGK1, DDT, DDX10, DDX17, DDX18, DDX21, DDX23, DDX3X, DDX42, DDX46, DDX5, DECR1, DEGS1, DGKA, DGLUCY, DHRS7, DHX15, DHX30, DIAPH1, DIXDC1, DKC1, DLAT, DLD, DMAC2, DNAJA3, DNAJB1, DNAJB11, DNAJC3, DNM1L, DNPEP, DNPH1, DPYSL2, DSC2, DSG2, DSG3, DSP, DUSP3, DUT, DYNC1H1, DYNC1I2, DYNC1LI2, DYNLL1, DYNLRB1, ECHDC1, ECHS1, EDC4, EEF1B2, EEF1E1, EEF1G, EEF2, EFHD2, EFNA5, EFNB1, EFNB2, EHD2, EIF1AY, EIF2B2, EIF2S1, EIF2S3B, EIF3C, EIF3M, EIF4A1, EIF4A3, EIF5, EIF5A, EIF6, ELOC, EMB, EMC1, EMC10, EMC2, EMC3, EMC4, EMC8, ENG, ENO1, ENTPD2, EPB41L5, EPCAM, EPHA2, EPHB2, EPRS1, EPS15L1, EPS8L1, EPS8L2, ERAP1, ERBB2, ERBIN, ERGIC1, ERLEC1, ERLIN2, ERP29, ERP44, ESD, ESYT1, ESYT2, ETF1, ETFA, ETFB, EVPL, EXOSC6, EXOSC9, EZR, F11R, F3, FABP5, FADS3, FAF2, FAM114A1, FAM20B, FAM3C, FAP, FARP1, FARSB, FASN, FAT2, FBL, FDPS, FDXR, FGD4, FH, FHL2, FKBP15, FKBP3, FKBP4, FKBP5, FKBP9, FLII, FLNA, FLNB, FLOT1, FLOT2, FLRT3, FMNL2, FMR1, FN1, FNDC3A, FNDC3B, FOLR1, FTH1, FUBP1, FUS, FXR1, G3BP2, GALNT1, GALNT2, GALNT3, GALNT7, GANAB, GAPDH, GAR1, GBA1, GBE1, GCAT, GDI2, GET3, GFM1, GFUS, GLG1, GLIPR1, GLIPR2, GLO1, GLOD4, GLUD1, GLUL, GMFB, GNA11, GNAI2, GNAI3, GNAQ, GNAS, GNB1, GNG10, GNS, GOLGA5, GOLGA7, GOLGB1, GOLPH3, GOSR1, GOSR2, GOT1, GPC1, GPD1L, GPD2, GPI, GPR108, GPRC5A, GPX1, GPX4, GRB2, GRHPR, GSN, GSR, GSS, GSTP1, GTF2I, GYS1, H1-10, H1-2, H2BC15, H2BC26, H3-3B, H4C1, HACD3, HADH, HADHA, HADHB, HARS2, HDGF, HDHD5, HDLBP, HEBP1, HEBP2, HEXB, HIBADH, HINT1, HIP1, HK1, HMGB3, HMOX2, HNRNPA2B1, HNRNPC, HNRNPD, HNRNPDL, HNRNPF, HNRNPH1, HNRNPH2, HNRNPK, HNRNPL, HNRNPM, HNRNPUL1, HRAS, HS2ST1, HSD17B4, HSP90AA1, HSP90B1, HSPA1B, HSPA4, HSPA4L, HSPA5, HSPA8, HSPA9, HSPD1, HSPE1, HSPH1, HTRA2, HYCC1, HYOU1, IARS2, ICAM1, IDH1, IDH3A, IDH3B, IFI35, IGF1R, IGF2BP2, IGF2R, IGSF3, ILK, IMPDH2, INF2, INO80E, IQGAP1, IQGAP2, IRGQ, ISOC2, ITCH, ITGA1, ITGA3, ITGA5, ITGA6, ITGAV, ITGB4, ITGB5, ITGB6, ITGB8, ITPA, ITPR3, JUP, KDF1, KHDRBS1, KHSRP, KIAA1671, KIF13B, KIRREL1, KPNB1, KTN1, LACTB, LAMA3, LAMA5, LAMB1, LAMB3, LAMC1, LAMC2, LAMP1, LAMP2, LAMTOR1, LAMTOR2, LAMTOR3, LAMTOR5, LAP3, LARP1, LARS1, LDHA, LDHB, LETM1, LGALS1, LGALS3, LGALS8, LGALS9, LIMS1, LMAN1, LMAN2, LMF2, LMNA, LMNB2, LMO7, LOC102724200, LRP1, LRPPRC, LRRC47, LRRC59, LRRC8E, LSR, LUC7L2, LUZP1, LYAR, LYN, LYST, M6PR, MAGOHB, MAK16, MAN2B1, MANF, MAOA, MAPK1, MAPRE1, MARVELD2, MBLAC2, MCAM, MCTS1, MDH1, MDH2, MEAK7, MELTF, MESD, MET, METAP2, MFN2, MGAT1, MGRN1, MGST1, MICOS10, MICOS13, MINK1, MIX23, MMAB, MME, MMP14, MPP7, MPST, MPZL2, MRAS, MRE11, MRPL12, MRPL13, MRPL15, MRPL24, MRPL28, MRPL3, MRPL37, MRPL41, MRPL44, MRPL45, MRPL47, MRPL50, MRPL51, MRPS10, MRPS18C, MRPS21, MRPS23, MRPS25, MRPS31, MRPS6, MRPS9, MSLN, MTHFD1, MTREX, MTSS1, MUC1, MUC16, MUC21, MVB12A, MVP, MYEF2, MYH10, MYH14, MYL12A, MYL6, MYL6B, MYL9, MYO18A, MYO1C, MYO1E, MYO5B, MYO6, MYOF, MYORG, NAGA, NAP1L1, NAP1L4, NAPRT, NARS1, NCSTN, NDE1, NDRG1, NDUFA10, NDUFA11, NDUFA7, NDUFAB1, NDUFB10, NDUFB5, NDUFB9, NDUFS1, NDUFS2, NDUFS3, NDUFS5, NDUFS7, NDUFS8, NDUFV1, NDUFV2, NECTIN1, NECTIN2, NEDD8, NENF, NEXN, NIBAN2, NIFK, NIPSNAP2, NIPSNAP3A, NIT2, NME3, NMNAT1, NNT, NOL6, NOMO2, NONO, NOP10, NOP16, NOP56, NOP58, NPC1, NPEPPS, NPM1, NRAS, NSDHL, NT5E, NUCB1, NUCB2, NUCLEOLIN, NUDT2, NUMB, NUP62, NUP88, OAS3, OGDH, OLA1, OPA1, OS9, OSBPL8, OSTF1, OTUB1, P3H1, P4HA1, P4HA2, P4HB, PABPC4, PACSIN2, PADI2, PAFAH1B1, PAICS, PAK1IP1, PALLD, PALS1, PARP1, PARP14, PARP4, PATJ, PAXX, PBXIP1, PC, PCDH9, PCNA, PDCD4, PDCD6, PDHA1, PDIA3, PDIA4, PDIA5, PDIA6, PDLIM1, PDLIM7, PDPR, PEBP1, PEF1, PFKP, PFN1, PFN2, PGAM1, PGK1, PGLS, PGM2, PGRMC2, PHB1, PHB2, PHGDH, PHPT1, PI4K2A, PI4KA, PIP4K2C, PIP4P1, PITPNA, PITRM1, PKM, PKP3, PLAU, PLAUR, PLCD1, PLOD1, PLOD2, PLOD3, PLS3, PLXNA1, PLXNB2, PNP, PNPLA6, PNPO, POFUT1, POLDIP3, POLR1A, POLR1C, POLR2B, POLR2C, PON2, PPA1, PPA2, PPFIBP1, PPIA, PPIB, PPIC, PPID, PPL, PPME1, PPP1R16A, PPP1R9B, PPP2R1A, PPTC7, PRDX1, PRDX2, PRDX3, PRDX5, PRDX6, PREP, PRKCA, PRKCD, PRKCSH, PRKDC, PRMT1, PRODH, PRPF40A, PRRC2B, PRSS8, PRXL2A, PSAP, PSMA2, PSMA4, PSMA5, PSMA6, PSMB6, PSMC4, PSMD10, PSMD12, PSMD13, PSMD14, PSMD5, PSPC1, PTBP1, PTGES3, PTK7, PTPN1, PTPN11, PTPRA, PTPRF, PTPRG, PTPRK, PTRH2, PUF60, PUM3, PVR, PWP1, PXDN, PYGB, PYGL, RAB10, RAB11B, RAB11FIP5, RAB14, RAB1B, RAB21, RAB27A, RAB2A, RAB32, RAB34, RAB35, RAB3D, RAB3GAP1, RAB3GAP2, RAB5A, RAB5B, RAB5C, RAB6A, RAB6C, RAB7A, RABL3, RAC2, RAI14, RALB, RANBP1, RANBP2, RAP1B, RAP2A, RAP2C, RARS1, RBM15, RBM25, RBM28, RBM4, RCC1, RCN1, RCN2, REEP3, RELA, RELCH, RETSAT, RGS19, RGS20, RHOA, RHOG, RIDA, RMDN1, RNH1, RNPEP, ROBO1, ROCK1, RP2, RPA1, RPL10, RPL12, RPL15, RPL17, RPL23, RPL24, RPL28, RPL3, RPL34, RPL5, RPL7, RPL9, RPLP0, RPLP2, RPN1, RPN2, RPP25L, RPS14, RPS19, RPS2, RPS24, RPS26, RPS27A, RPS4X, RPS5, RPS7, RPS8, RPSA, RRAS, RRAS2, RRBP1, RRP12, RSL1D1, RTCB, RTRAF, RUVBL1, RUVBL2, S100A11, S100A14, S100A16, S100A6, S100A7A, S100A8, S100A9, SACS, SAE1, SAMM50, SART1, SCARB2, SCCPDH, SCFD1, SCP2, SCPEP1, SCRIB, SDF2L1, SDHA, SEC11A, SEC22B, SELENOF, SELENOM, SEPHS1, SEPTIN9, SERBP1, SERPINB1, SERPINB2, SERPINB5, SERPINB6, SERPINB8, SERPINE1, SERPINH1, SF1, SF3A1, SF3A2, SF3B3, SF3B4, SFN, SFPQ, SFRP1, SGPL1, SH3GL1, SH3GLB1, SHQ1, SLC12A2, SLC12A4, SLC12A9, SLC1A5, SLC25A12, SLC25A13, SLC25A20, SLC25A24, SLC25A3, SLC25A5, SLC25A6, SLC26A6, SLC27A4, SLC30A1, SLC39A14, SLC3A2, SLC44A1, SLC4A2, SLC4A7, SLC7A1, SLC9A1, SLCO1C1, SLK, SMARCA4, SMARCA5, SMC1A, SMPDL3B, SMS, SNAP23, SND1, SNRNP200, SNRPB2, SNRPG, SNRPN, SNTB2, SNX1, SNX12, SNX31, SNX6, SOAT1, SOD1, SOD2, SON, SPCS2, SPECC1, SPR, SPTAN1, SPTBN2, SPTLC1, SQOR, SQSTM1, SRGAP2, SRI, SRM, SRP54, SRPRA, SRRT, SRSF5, SSR1, SSR4, ST13, ST14, STAT3, STEAP3, STEAP4, STIM1, STING1, STIP1, STK11IP, STK38L, STOM, STOML2, STRN, STT3A, STT3B, STX12, STX16, STX18, STX2, STX7, STX8, STXBP1, STXBP2, STXBP3, SUCLA2, SUCLG2, SUMF2, SUPT16H, SUPT6H, SUSD2, TACO1, TACSTD2, TAGLN, TAGLN2, TAGLN3, TALDO1, TAPBP, TARS1, TBC1D25, TCP1, TGFBI, TGM1, TGM2, THOC1, THOC3, TIMM8A, TIMM9, TJP1, TJP2, TKT, TLN1, TLR3, TM9SF2, TMED10, TMED9, TMEM43, TMF1, TMPO, TMX3, TNC, TNFAIP2, TNFRSF10B, TOLLIP, TOMM70, TP53I3, TPI1, TPM1, TPM3, TPM4, TRA2B, TRAPPC4, TRIM16, TRIM23, TRIM25, TRIM28, TRIM29, TRPM4, TSN, TTC7B, TTLL12, TUBA1C, TUBA4A, TUBB3, TUBB4A, TUBB8, TUFM, TWF1, TWF2, TXN, TXN2, TXNDC12, TXNDC17, TXNDC5, TXNRD1, U2AF2, UBA1, UBA2, UBAC2, UBAP2L, UBE2M, UBE2N, UBE2V2, UBE2Z, UBTF, UBXN4, UFL1, UGGT1, UGGT2, UGP2, UMPS, UQCC3, UQCR10, UQCRB, UQCRC1, USP5, USP7, UTS2, VAC14, VAMP3, VAMP7, VAPA, VAPB, VARS1, VCL, VCP, VDAC1, VDAC2, VDAC3, VIM, VPS16, VPS26A, VPS28, VPS37B, VPS4B, VSNL1, VTI1A, VTI1B, WASHC4, WASL, WDR11, WDR20, WNK1, XPC, XPNPEP1, XRCC5, XRCC6, XRN2, YARS1, YBX1, YIPF3, YWHAG, YWHAQ, YWHAZ, ZC3H15, ZC3H18, ZNF185, ZNF622
